Gene lists read by software from the paper's tables and supplementary files (Rummagene). Names were converted to human gene symbols, whatever the organism studied; row order is not kept.

Genes (8): FGF1, FGF8, FGF17, FGF6, FGF2, FGF9, FGF20, FGF13
Column: JCMM-22-25.nxml--Member_of_FGF_family
Caption: SCI. So far, most studies of other FGFs, such as FGF4, FGF7, FGF8, FGF9, FGF**2**  Function of FGFs to cells of CNSFGF1FGF2FGF8FGF9FGF13FGF20

Genes (6): FGF13, FGF1, FGF2, FGF9, FGF8, FGF20
Column: JCMM-22-25.nxml--Members_of_FGF_family
Caption: SCI. So far, most studies of other FGFs, such as FGF4, FGF7, FGF8, FGF9, FGF**2**  Function of FGFs to cells of CNSFGF1FGF2FGF8FGF9FGF13FGF20

Paper: PMC5742738
